Paper: PMC3769458
Gene lists read by software from the paper's tables and supplementary files (Rummagene). Names were converted to human gene symbols, whatever the organism studied; row order is not kept.

Column: v1.xml-Table_4-Gene_s
Genes (9): APC VHL GNAS SMAD4 PIK3CA TP53 KRAS MEN1 RNF43
